Source: Rummagene, which extracts columns of genes from supplementary tables. Genes are given as human symbols even where the study used another organism, and not in the table's order.

Genes (357): ST6GALNAC1, MYB, CAMKV, BORA, H2AC20, GINS2, TRAIP, LCP1, TERT, CCNA2, AKNA, DNA2, PLEKHG1, ZC3H13, LAPTM5, AMIGO2, POC1A, GRIN2A, SERTAD4, ADORA1, NOX4, ETV5, CKS2, LFNG, MYLK3, RAPGEF4, GLB1L2, TFCP2L1, MYBL1, PHYHIPL, RNFT2, RTKN2, ORC1, B4GALT6, PRIM1, AURKA, UBASH3B, RASD1, BUB1B, KITLG, IL24, CXCL3, SSUH2, TENT5B, KIF15, ALDH1A3, AURKB, BLM, MUC3A, SACK1E, NTN1, CDC6, APOLD1, STIL, NEK2, CNTN5, BATF3, UCN2, VDR, SGO1, RFC4, NPTX2, SCGN, LHB, RUMY4, CHRNA1, ASMT, SLC5A4, SYBU, HDAC9, GRAP2, ESCO2, ARHGAP11A, CCDC150, HTN1, PIK3R6, ITGA6, MTARC1, PBK, RAD54L, PTTG1, PGF, H4C3, OTOGL, KLRG2, CORO1A, SAPCD2, CENPI, ZNF732, OTULINL, ATAD2, CCNE2, ACBD7, HMX3, KIF24, SYCE2, SLC8A1, C1QTNF2, RAD51AP1, HTN3, ZNF385D, EGF, CHRNA5, POLE, SLC2A1, CREB5, PAQR9, FBXO43, CENPE, SHROOM3, PRC1, SLC51B, SACK1D, PHGDH, TROAP, CKS1B, ETV4, PDLIM3, TMEM178B, CHAF1A, KNSTRN, GTSE1, HSD11B2, XRCC2, MKI67, PARPBP, PPP1R1C, TK1, ANKRD18A, CIP2A, BCAT1, BCHE, WNT8B, OIP5, CLSPN, THSD4, RHEBL1, KIF20A, ELOVL2, ARHGEF16, CRYBG1, KIF4A, GRK5, PLAU, TLCD4, ID1, SHCBP1, DDIAS, DMBX1, GRB7, EPB41L4B, BRIP1, PCED1B, PRDM1, MELK, LAMA3, CENPH, NGFR, H1-3, TOP2A, ARHGDIG, SHISA2, PKMYT1, ALDH1A1, SKA3, NUSAP1, INAVA, OLIG1, DEPDC1B, PCDH10, H4C2, VIL1, H2AC12, OPRD1, CEP55, GSAP, WIPF3, KCNF1, SASS6, UBE2T, CD79A, CKB, FIBCD1, POLE2, CENPA, FAT2, HHIP, S100A2, MCM5, E2F7, TESC, DIAPH3, COLEC12, FOXM1, TRPM8, HRH2, MXD3, TNFRSF19, MAD2L1, NELL2, MARCHF4, KIF2C, NPPC, SPATA46, PDE7B, TTK, SNX10, APOBEC3B, MYC, CCDC15, RAD51, HROB, PIMREG, CDC45, PLIN4, ASIC4, TRIP13, EGR3, ANO1, PTPRC, B4GALNT1, RRM2, HPCAL4, CCNB2, RAB33A, CCN1, OLFML2B, JPT1, ZNF488, THADA, SRPX2, VRK1, ZNF492, CDCA2, PIK3R5, CDKN3, ESRRG, PTPRZ1, SNAI1, LCP2, CENPW, SYNE1, FANCD2, HELLS, ANLN, CKAP2L, SFRP1, H1-4, MCM7, SGO2, DIO2, MND1, PRELID2, CPB2, IRX4, KCNJ11, SMC1B, MYH7, GINS4, MBNL3, COL15A1, MME, TTC6, PRLR, ZWILCH, IL12A, FANCA, DLGAP1, MMP16, GABRQ, FREM1, TNFAIP6, CHAC1, LARGE2, MICAL2, TEK, MYO5B, DMC1, GFRA1, DEPDC1, DGKG, DUSP6, FLRT2, PLK4, ASB5, UHRF1, OAS3, HASPIN, HLX, FGFR4, FGF19, CEP128, GABRA5, PDSS1, GLDC, EVPL, HMGA2, CENPO, AUNIP, CSPG5, HJURP, RFX8, UBE2C, MCM10, ATP6V0A4, TRIM51, REXO5, FRMD3, KCNK5, LAT2, PCSK6, ASNS, FOXA1, BRCA2, CIT, ZYG11A, ERCC6L, ZNF257, GADL1, UBE2S, NEIL3, FANCI, ETV1, KIF22, KIAA1217, ARHGAP22, FLT4, FAM107B, NDUFV2, KBTBD8, GEM, FJX1, PSMC3IP, ADCY3, E2F2, C2orf80, CNIH2, SLCO5A1, TMC1, SH3TC2, NKD1, PHF19, NCAPG2, GAL, MRO, RMI2, SYNJ2, DDAH1, PLK1, ANKRD18B, CPN1, CENPU, DLGAP5, EME1, RNASEH2A, SPC24, CDK1
Column: mmc1.xlsx-MP41_downregulated_by_FR-ensembl_gene_id
Caption: Supplementary material

Genes (361): ACBD7, CDKN3, SYNJ2, ELOVL2, POLE2, GADL1, ARHGEF16, RASD1, AKNA, MELK, POC1A, LCP2, PLK4, ARHGAP11A, NOX4, BRIP1, ASB5, DLGAP5, VIL1, CCDC150, SFRP1, RUMY4, OLIG1, WNT8B, GRIN2A, OIP5, KIF4A, TMC1, GLDC, RAD51, KIF15, HJURP, KNSTRN, CORO1A, AURKA, ESRRG, FANCI, PRLR, NPPC, SACK1D, POLE, HELLS, IL24, ARHGDIG, PRC1, ZNF732, CKB, WIPF3, CIP2A, HTN3, TLCD4, ETV5, CCNB2, COL15A1, DEPDC1, FJX1, OTOGL, GINS2, ETV1, MYLK3, TOP2A, KIAA1217, CREB5, OAS3, TTK, UBE2T, ZC3H13, GINS4, CD79A, DDAH1, OPRD1, FAT2, GRK5, LAT2, COLEC12, RTKN2, KITLG, MMP16, TMEM178B, PGF, CNTN5, TENT5B, CCDC15, CDK1, BUB1B, CSPG5, SHCBP1, ITGA6, STIL, ESCO2, TEK, THADA, CEP55, ATAD2, NKD1, ADORA1, CENPU, BCAT1, PLK1, PPP1R1C, B4GALT6, PHYHIPL, C1QTNF2, MME, FLT4, FGF19, SERTAD4, UHRF1, SSUH2, H4C3, IL12A, TFCP2L1, CNIH2, HMGA2, FANCA, BLM, APOBEC3B, CDC45, NPTX2, ANO1, CEP128, GLB1L2, MYC, PCDH10, ZWILCH, AMIGO2, GEM, ETV4, HRH2, RAB33A, HDAC9, UBE2C, B4GALNT1, HHIP, HSD11B2, CHAF1A, MRO, MKI67, TRPM8, ASIC4, GFRA1, PCED1B, TNFAIP6, PTTG1, ZNF257, H1-4, ID1, NDUFV2, SLCO5A1, CHRNA1, CPB2, PTPRC, MYO5B, GTSE1, PRDM1, FRMD3, CHRNA5, MAD2L1, E2F7, ANKRD18B, RAPGEF4, RNASEH2A, ASMT, ALDH1A1, CENPW, CLSPN, MTARC1, ST6GALNAC1, GABRQ, SYNE1, SLC5A4, HASPIN, PLIN4, RAD51AP1, KIF24, NCAPG2, XRCC2, CENPO, UBASH3B, SASS6, MCM5, DUSP6, FIBCD1, NELL2, KIF22, DLGAP1, PLAU, PKMYT1, PCSK6, ZNF492, PBK, ERCC6L, EGR3, MCM10, ADCY3, E2F2, THSD4, HLX, SPC25, DDIAS, LAMA3, C2orf80, LFNG, MYB, FOXA1, FAM107B, TK1, CENPI, RMI2, MXD3, OTULINL, NGFR, ATP6V0A4, NEK2, SACK1E, AUNIP, CKAP2L, SYBU, KLRG2, PALM2AKAP2, CRYBG1, DGKG, SGO1, CENPA, H4C2, SCGN, PAQR9, ZNF385D, BATF3, JPT1, CPN1, ANKRD18A, PIK3R5, LARGE2, RFC4, MYH7, EGF, RAD54L, BORA, RHEBL1, EVPL, TROAP, TRIM51, AURKB, REXO5, BRCA2, SKA3, SNX10, APOLD1, LAPTM5, SGO2, KIF20A, UBE2S, KCNK5, GSAP, CXCL3, PIK3R6, EPB41L4B, HROB, CIT, KIF2C, NEIL3, ARHGAP22, PARPBP, SMC1B, H3C2, UCN2, TRAIP, CDC6, SPATA46, MBNL3, DIAPH3, MND1, MARCHF4, ZYG11A, LCP1, SHROOM3, RRM2, DMBX1, HMX3, H1-3, FOXM1, PTPRZ1, PDE7B, HPCAL4, CCNA2, CAMKV, KBTBD8, OLFML2B, FANCD2, TESC, VRK1, SLC8A1, PIMREG, DNA2, SLC2A1, CDCA2, TTC6, BCHE, IRX4, H2AC12, SNAI1, HTN1, CHAC1, FLRT2, H3C3, PRELID2, SPC24, CCN1, NUSAP1, LHB, DEPDC1B, PDLIM3, SRPX2, ANLN, SLC51B, NTN1, SHISA2, VDR, SYCE2, PRIM1, DIO2, MUC3A, CKS2, KCNF1, ZNF488, RFX8, ORC1, TNFRSF19, DMC1, SAPCD2, FREM1, SH3TC2, CCNE2, INAVA, TRIP13, H2AC20, GRAP2, GRB7, ALDH1A3, CKS1B, FBXO43, KCNJ11, GABRA5, RNFT2, ASNS, PHF19, CENPH, PLEKHG1, S100A2, TERT, MCM7, GAL, EME1, PHGDH, CENPE, MYBL1, PDSS1, FGFR4, PSMC3IP, MICAL2
Column: mmc1.xlsx-MP41_downregulated_by_FR-external_gene_name
Caption: Supplementary material

Genes (191): TK1, HMBS, TYMS, NDC80, CDK2, GINS4, EXO1, CENPA, RFC2, LIN52, BUB1, PKMYT1, H1-3, RRM2, POLD2, MCM5, CENPF, MELK, H1-5, MCM2, CDKN3, MINPP1, DHFR, FEN1, LEPR, XK, TRIP13, SPC25, TOP2A, BRCA1, H3C8, NUF2, PBK, ORC1, HMGB2, KIF14, ATP5MC3, HJURP, KIF15, SACK1D, POLE, BUB1B, KIF20B, CENPW, CENPU, CDC45, KIF23, CHEK1, ZWINT, SAC3D1, H2BC6, ORC6, NUSAP1, RAD51, PSMC3IP, NUP85, CENPE, LAT, CPA3, POLQ, ERCC6L, GINS2, SMC2, PRIM1, IQGAP3, POLE2, APOBEC3B, NCAPG, H2AC17, CDCA5, TTK, KIF2C, MCM3, CLSPN, CDCA8, RAD54L, MAD2L1, CENPM, H2AC11, PRG2, CDC20, AMMECR1, CDCA3, PLK1, SPC24, CEP55, GGH, RNASEH2A, KIF11, NCAPG2, UBE2C, SKA3, TIMELESS, E2F8, CDK1, RFC3, CHAF1A, CDC25C, ZWILCH, ATAD2, DUT, GZMB, AQP3, RAD51AP1, ESCO2, PLK4, KIF18A, CKS2, MCM6, CDC25A, ANLN, PTTG1, E2F1, BLM, CCNE1, VDAC3, CENPP, HBD, RACGAP1, ASPM, WDR62, CIT, FOXM1, H2AC12, HAT1, PPIF, BRCA2, FANCA, KIF20A, CSE1L, CDC6, AURKB, MKI67, CCNB2, E2F2, CENPK, DSCC1, NEK2, H4C3, CCNE2, DTL, CCNB1, MND1, CCNA2, PRC1, BIRC5, POLA1, H2BC9, PCLAF, SUV39H1, FABP5, KIF4A, RRM1, HMMR, SLC7A5, COTL1, GTSE1, PCNA, DLGAP5, MCM4, GMNN, VRK1, CD36, FANCI, HELLS, RFC4, KIF18B, CDT1, STMN1, CSF2RB, MCM7, H3C10, AURKA, XRCC2, TPX2, CKS1B, HBB, CENPN, KNTC1, FANCD2, OIP5, CENPO, ASF1B, NCAPH, CDCA2, MCM10, MYBL2, NPM3, TOP3A, SNRNP25, MSH2
Column: mmc1.xlsx-E2F_target_genes-ensembl_gene_id
Caption: Supplementary material

Genes (192): CCNB2, CPA3, GMNN, KIF2C, BLM, H3C8, H2BC9, H1-5, NUP85, SAC3D1, H3C3, DHFR, FEN1, H2AC12, DUT, CENPK, PCNA, PBK, XK, CENPM, STMN1, BUB1B, RFC2, BUB1, SMC2, CIT, HMGB2, SPC25, CDK2, RFC3, PLK1, ORC6, ESCO2, MND1, TPX2, POLD2, CENPU, HJURP, SUV39H1, AURKA, MAD2L1, TYMS, SNRNP25, SPC24, TK1, H4C3, POLA1, E2F1, HMMR, CDC6, CCNE1, H1-3, NUSAP1, CENPO, KIF4A, RAD51, GZMB, MCM5, H3C2, MCM2, KIF20A, DTL, TTK, MCM6, CCNA2, ANLN, GINS4, E2F8, VRK1, MCM7, POLE2, RAD54L, HBD, FOXM1, PTTG1, XRCC2, PLK4, CDT1, KIF15, CENPE, COTL1, CDCA8, LIN52, PKMYT1, ERCC6L, RRM2, VDAC3, CHAF1A, KIF14, RAD51AP1, CCNE2, ATP5MC3, PPIF, CSE1L, KIF20B, AMMECR1, MELK, NCAPH, CDKN3, GINS2, GTSE1, PRG2, HBB, CCNB1, BRCA2, CENPN, PSMC3IP, SLC7A5, OIP5, CKS2, RNASEH2A, NPM3, HELLS, CDC25C, CENPW, WDR62, TOP3A, ASF1B, CEP55, MKI67, SACK1D, ZWINT, AURKB, KIF23, CDC20, ORC1, CDCA3, SKA3, CD36, CDC25A, FANCD2, EXO1, IQGAP3, HAT1, MSH2, NCAPG2, FANCA, TIMELESS, AQP3, MCM3, CENPP, CDCA5, CKS1B, DSCC1, HMBS, PRIM1, CENPF, CDCA2, APOBEC3B, POLE, RACGAP1, NDC80, DLGAP5, CDC45, H3C10, RRM1, CDK1, H2AC11, PRC1, NEK2, BRCA1, POLQ, PCLAF, KIF18B, H2AC17, E2F2, ASPM, BIRC5, RFC4, KIF18A, KNTC1, TOP2A, NCAPG, CHEK1, ATAD2, NUF2, CSF2RB, LEPR, MCM10, CENPA, FABP5, ZWILCH, MCM4, CLSPN, UBE2C, TRIP13, MINPP1, MYBL2, KIF11, LAT, FANCI, GGH
Column: mmc1.xlsx-E2F_target_genes-external_gene_name
Caption: Supplementary material

Genes (59): OSR2, RERG, RAB37, VIPR2, SLC9A3, STK26, SLC25A21, GINS1, DIRAS1, ACVR1C, ONECUT2, TRIL, NKAIN2, ELFN1, TAF9B, RIPPLY2, IL7, SLC6A11, STIL, UHRF1, SYPL2, PPP1R14C, ARHGAP29, LRAT, INA, DEPDC1B, TM6SF1, ASIC4, SH3GL2, SLC13A3, LHX2, TTC39A, SNX22, AREG, PDE1B, TMC6, OPRK1, CHGB, FLVCR2, HPSE, SOD3, THSD7B, PCDHAC1, NECAB2, HLF, RAC3, PIF1, MLKL, EMILIN3, RSPO3, MAPK4, RORB, STK32B, HEYL, SLIT1, ITGA11, LRP2, KL, DPP6
Column: mmc1.xlsx-PRC2_target_genes-ensembl_gene_id; mmc1.xlsx-PRC2_target_genes-external_gene_name
Caption: Supplementary material

Paper: PMC7948511
